Paper: PMC11274796
Gene lists read by software from the paper's tables and supplementary files (Rummagene). Names were converted to human gene symbols, whatever the organism studied; row order is not kept.

Column: biosensors-14-00322.nxml-Table_1-Gene
Genes (14): CCT2, CCT3, CCT4, CCT5, CCT7, EEF1G, HSP90AA1, HSP90AB1, HSPA5, PSMA3, PSMA5, PSMD1, PSMD2, VCP
